Paper: PMC4048469
Gene lists read by software from the paper's tables and supplementary files (Rummagene). Names were converted to human gene symbols, whatever the organism studied; row order is not kept.

Column: 10552_2014_386_MOESM1_ESM.docx-0-Gene
Caption: Supplementary material 1 (DOCX 12 kb)
Genes (5): EDN1, ESR2, FCGR1A, IL10, VEGFA

Column: 10552_2014_Article_386.nxml--SNP
Caption: indicated no significant interactions between PIH and five of the seven SNPs tested (Table **4**)  Multivariate associations between genotypes of the 7 PIH SNPs and percent fibroglandular volume (%FGV) (Study 2)EDNHCFXNOS3IL10VEGFIGFR1ESR2
Genes (6): ESR2, FCGR1A, IL10, NOS3, RNASE2, VEGFA
